Paper: PMC7903883
Gene lists read by software from the paper's tables and supplementary files (Rummagene). Names were converted to human gene symbols, whatever the organism studied; row order is not kept.

Column: supp_mcs.a005983_SupplementalTable4.docx-0-Gene; supp_mcs.a005983_SupplementalTable3.docx-0-Gene_Name
Caption: Supplemental Material
Genes (57): ABCB1 ADCK5 ADH1C ADRB2 ANGPT4 ANKRD31 APOA4 BRWD1 CLDN16 COL6A5 CTSA CYP4F2 DTNBP1 EIF3G ERCC1 FAAP100 G6PC1 GLUD2 GPATCH2L GPR25 HCAR1 HSP90B1 IL4R KCNT2 KDM2B KEL KRT3 MDK MFSD2A MROH8 MTRR NAT2 NF1 NUCLEOLIN OR2B11 P3H1 PLIN5 PPT1 PTPRJ RALY SACK1D SCMH1 SCRIB SIPA1L1 SLC29A3 SLC7A7 SNRPD2 SPHK1 TAF4 TAS2R38 TIRAP TP53 UCP1 VGF VPS13D ZMPSTE24 ZNF696
